Gene lists read by software from the paper's tables and supplementary files (Rummagene). Names were converted to human gene symbols, whatever the organism studied; row order is not kept.

Genes (58): ASXL1, ASXL2, BCOR, BCORL1, BRAF, BRCC3, CBL, CBLB, CEBPA, CREBBP, CSF3R, CTCF, CUX1, DNMT3A, EED, EP300, ETNK1, ETV6, EZH2, FLT3, GATA2, GNAS, GNB1, IDH1, IDH2, IKZF1, JAK2, KDM6A, KIT, KRAS, MPL, NF1, NPM1, NRAS, PDS5B, PHF6, PHIP, PPM1D, PRPF40B, PRPF8, PTPN11, RAD21, RUNX1, SETBP1, SETD2, SETDB1, SF3B1, SMC1A, SMC3, SRSF2, STAG2, SUZ12, TET2, TP53, U2AF1, U2AF2, WT1, ZRSR2
Column: 12967_2026_8748_MOESM1_ESM.docx-2-Gene_name

Paper: PMC13737677
